Gene lists read by software from the paper's tables and supplementary files (Rummagene). Names were converted to human gene symbols, whatever the organism studied; row order is not kept.

Genes (43): MCM9, WFDC12, GGT6, SERPINB7, CARD14, C3orf52, IL37, SDR42E1, PLA2G4F, PLEKHN1, GSDMA, SMPD3, CERS3, CLDN23, FLG2, IL20RB, APOOL, EPHX3, GPRIN2, AMIGO3, CASZ1, NOP9, ACER1, PSORS1C2, SERPINB12, LEAP2, DUOX2, WFDC5, ANKEF1, PLA2G4E, INTS2, AFMID, SACK1F, THEM5, ELMOD1, TENT5B, ANO8, RAB38, AADACL2, SERPINA12, PNPLA1, ARHGAP40, SHROOM1
Column: gb-2007-8-6-r107.nxml--Gene_symbol
Caption: various aspects of lipid metabolism are at the origin of several human genodermatoses (Table **8**)  Monogenic diseases due to mutations of genes involved in lipid metabolism and displaying an epidermal phenotypeABCA12STSGBAALOXE3/ALOXB12CGI58 (ABHD5)LIPH

Paper: PMC2394760
